Gene lists read by software from the paper's tables and supplementary files (Rummagene). Names were converted to human gene symbols, whatever the organism studied; row order is not kept.

Genes (12): TSLP, IL31, IL6R, ADAM33, IL4, SPINK5, RETN, IL13, TGFB1, STAT3, CD207, KIF3A
Column: main.nxml-Table_4-Gene

Paper: PMC12213951
